Paper: PMC7978318
Gene lists read by software from the paper's tables and supplementary files (Rummagene). Names were converted to human gene symbols, whatever the organism studied; row order is not kept.

Column: thnov11p4929.nxml--Gene_symbol
Caption: We have previously reported that FOXM**1**  Fold-change of FOXM1 and its downstream genes involved in cell cycle or proliferation in HCC cells with overexpression of PINT87aaATMBMI1CCND1CCNE1CDK2CDK4CDK6CDKN1ACHEK1CHEK2E2F1E2F3ETS1ETS2RB1CDKN2AMDM2RBL2TWIST1FOXM1
Genes (20): ATM, BMI1, CCND1, CCNE1, CDK2, CDK4, CDK6, CDKN1A, CDKN2A, CHEK1, CHEK2, E2F1, E2F3, ETS1, ETS2, FOXM1, MDM2, RB1, RBL2, TWIST1
